Source: Rummagene, which extracts columns of genes from supplementary tables. Genes are given as human symbols even where the study used another organism, and not in the table's order.

Genes (22): CD40, IL17A, MRC1, FOXP3, CSF1, ARG1, IL1A, ICAM1, GFAP, TNF, IL1B, CCR1, MPO, NOS2, CCN3, AIF1, IL10, IFNG, IL4, CALCA, IL6, TGFB1
Column: v1.xml-Table_2-Gene

Paper: PMC6754799
